Paper: PMC2361249
Source: Rummagene, which extracts columns of genes from supplementary tables. Genes are given as human symbols even where the study used another organism, and not in the table's order.

Column: 94-6603054a.nxml--Unnamed_0
Caption: tumours. This comparison identified 23 genes whose expression was altered in gastric cancer-derived material (**Table 3**)  Novel genes identified by DDDAGR2ANKRD9ARHGEF16BENEC8GCLDN18CLDN2EPS8L3FBXL6GEFTKIAA1706KREMEN2MEIS4MYEOVNET1NOS3PARD6GPTK2BS100A14SMCXTHBS3UNC93AWBSCR21
Genes (19): NOS3 ARHGEF16 KREMEN2 CLDN18 C8G UNC93A THBS3 ABHD11 AGR2 FBXL6 PTK2B PARD6G EPS8L3 ARHGEF25 MALL KDM5C CLDN2 ANKRD9 S100A14
